Paper: PMC8916235
Gene lists read by software from the paper's tables and supplementary files (Rummagene). Names were converted to human gene symbols, whatever the organism studied; row order is not kept.

Column: fmed-09-843749.nxml--Unnamed_0
Caption: CD52 were identified for building model. The coefficients of each gene were presented in **Table 1**  The coefficients of genes for building modelIL3RAMAGEH1CCR2ACP5TGFBICHRNA6KSR1GIMAP6CD80IL16CD52
Genes (11): GIMAP6 IL16 TGFBI KSR1 MAGEH1 CHRNA6 IL3RA ACP5 CD52 CD80 CCR2
